Paper: PMC4258544
Gene lists read by software from the paper's tables and supplementary files (Rummagene). Names were converted to human gene symbols, whatever the organism studied; row order is not kept.

Column: v1.xml-Table_3-Unnamed_0
Genes (5): NTF3, BDNF, GDNF, NGF, NTF4
